Paper: PMC12224833
Source: Rummagene, which extracts columns of genes from supplementary tables. Genes are given as human symbols even where the study used another organism, and not in the table's order.

Column: 12967_2025_6787_MOESM3_ESM.xlsx-DEGs_PDX1-GeneSymbol
Genes (324): CXCL1 IL13RA1 ESS2 ARHGAP35 ABI3BP SLC45A3 CHD8 COBLL1 FLII CABLES2 TOR2A DKC1 SLC15A2 DEK KLRB1 ETV7 FBXO22 ENTPD4 SNX19 XPO4 LRRC42 PIGQ PPP6R3 SLC25A30 PPP2CA ALDH1L2 SMARCA5 SRD5A3 MIGA1 SECTM1 ZNF846 TRIM38 SKP1 HSPH1 SELENOH C11orf71 C12orf60 ULK3 PVALEF IRX5 EIF1B BTBD10 FAM120C NEK6 PHLDA1 CMTM3 NBEA TNFSF15 SLC16A1 TERB1 LCLAT1 THNSL1 DNAJC3 TSLIG3B SLC15A4 CHCHD7 GPC4 EOLA2 SMG5 RBX1 SAMD9 EDC3 FBXL12 CDC42 USP47 MCCC2 EID2 DNAJA1 FCGBP FBXO10 CNOT8 FAM117B IL1RN EDRF1 BROX PRKAR1A CLN6 CTPS1 IRF8 KIF5B ZBTB24 SAC3D1 PAPOLA MDN1 PATJ SERINC5 COL23A1 ZNF875 PROSER2 ALDH9A1 SIX1 MED21 MBOAT2 SPOP ANKRD34A SMARCD1 CDON CCDC34 FAM185A BIVM ELAPOR1 B4GALT1 SMIM14 PPP2R5C ZKSCAN5 GDF15 LAMC2 SMAD2 EDEM2 PSORS1C1 PUM1 COMMD4 PRPSAP1 SLFN14 SERPINB6 OTX1 PRPS1 RITA1 PEX12 NLRC3 WDR90 ELOVL1 DEPDC1 TSPAN13 RHBDF2 SERPINA4 EYA4 TNPO2 RAMP1 TBXAS1 OVOL2 LRRC27 CYTH1 CPLANE1 HUS1 EIPR1 TRNP1 TRIO VNN1 MED28 MTRES1 SNTB2 TJP1 GIGYF2 PAX9 GMDS LONRF2 TGFB3 ASIP SMDT1 DNAJC13 DNASE1L3 TSPAN16 SOCS6 RSL24D1 MTR RPS12 DHRS3 CSNK2A1 CCT6A COA4 VPS4B ADCK5 NAIF1 TM9SF4 ATP6V0A2 THUMPD1 COX5A SYNJ2 LDLRAD4 GRM2 VOPP1 ATP2B1 ARL13B HMGCR SMS MAP3K5 MEI1 TUBA1C DDX31 PANX2 NR3C1 APOBEC2 LYRM4 COPS4 AGO4 GALNT12 TMPRSS4 PHF24 KLHL42 NKRF DSC2 LTK CHORDC1 DDX60 SDR42E1 SLC7A11 MRPS18B TP53 SOWAHB C12orf56 PIN1 LIMS1 TRAK2 TTBK2 EIF4EBP2 TTC1 AADACL2 INTS4 MARCHF10 NDUFS3 DMKN PHLDA2 NAP1L4 REEP3 PSMB9 COX19 HHLA2 TCAIM PAM16 FIG4 EPS15 PTPN3 CHCHD10 IL17RA TRIB2 MALL SLC25A3 LMBR1L FAHD1 RAB14 UPF3B BIRC3 KDM6A VAMP3 SPRR1A MN1 PWWP3A HTR1B MKNK2 RNF138 UBE2D4 SH2D4A SF3B5 FOXJ1 DNAH7 TROAP SNAPC2 PTGER4 SLC16A14 DYRK4 HJURP NCS1 GRAP GNB5 FUT4 OCIAD1 EYA1 SBDS ARSA SNX27 RSAD1 ABLIM3 MRLN MAN2B1 NR2C1 VPS72 ZDHHC17 PITPNM2 DUSP1 ARID5B TM4SF20 PHF14 F3 IFFO2 TMEM139 THRAP3 GTF3C4 PPP3CC BICD1 SYPL1 CDCA3 HNRNPA1 PRPF3 FNTB GPKOW CRTC1 H4C12 APEX2 RC3H2 PRKCA NOTCH4 COMMD10 FBXL14 SLC35F5 SPRYD7 TXNDC15 UHMK1 MAPKAP1 CYP27B1 DPM2 OR10A2 MOK KIAA0232 LGMN ZNF207 BTBD3 NAA16 LAMTOR3 FAM107A RBM33 XPNPEP3 COA3 PLCB4 TMEM17 CDC50A RBM17 C6orf52 RAPGEF2 PCNX3 MMRN2 CKLF IGLON5 PIGU

Column: 12967_2025_6787_MOESM3_ESM.xlsx-DEGs_PDX2-GeneSymbol
Genes (455): GNRH1 NR1D1 SMS TAB3 EID2 NPIPB12 E2F4 GREM1 DNAJC13 NSUN5 TBXAS1 LCOR CIMIP2B PCDHGC3 GOLGA8O PRDM8 EPC1 MLF1 FXYD7 MAGEB17 RALA NOTCH4 SLC7A4 MAP3K10 PURB SPATA32 COPS2 CREB3L1 ICA1 SERPINA1 FUT8 CACNA1F ZDHHC20 SERPINA4 EVI5L TSPAN17 SERPINB6 NBDY VAMP2 ACE GRB10 ANGPTL3 LRIF1 PPP1R3D TMEM268 TMEM106B MCMBP TRIO SYNJ2 DLST MRPL21 PTPRM NDUFV2 DNASE2 C6orf141 DSCC1 ULK3 ARX SACK1G FABP6 ZNF805 PSORS1C1 ABCF3 ENDOU SNX3 FAM20B NR2E3 ARNT2 RCN3 ANLN TNFSF15 RNF181 ZNF792 SLC6A7 MEN1 FOXA2 EIF3C RHBDF2 USP24 IFI27 PCDHA10 TSPAN16 PAF1 RBM17 MDM2 TECTB TOM1 PCDHB15 ARAP3 WBP1L AKT2 TESC AFG3L2 DUSP1 TPRG1 DEPDC1 CDKN2B MAP9 STEAP3 ORM2 FBXL12 ATXN7L3B ZNF571 SYCE1 VNN1 FZD7 PDCL RAB4A ASCC2 FLG NDUFS1 IFIT2 PPP1R14C PIGQ DHFR2 PARP3 LYN ARID5B APPL1 DHRS3 PDCD10 EYS HSF4 DOK3 TMDD1 OMG SPIRE1 MAML1 BOD1 ZDHHC9 MEGF6 CEBPA IL17RA CEP350 ADPRHL1 TTC1 MAGT1 SLC25A12 DTL KLHL42 LMBR1L SPATA31E1 TIAM1 MRPS18B AMD1 AP2A2 MED28 DNAJC3 GMDS PLK3 SYP BIRC7 SLC44A1 ATMIN TFEB ASAP3 ESCO1 CPLANE1 ZEB2 TRIM38 ZNF487 CNGB3 GAA C1GALT1 TUBA1C MAP3K5 PGAP3 TM4SF5 SNRPA NATD1 LCLAT1 APEX2 KCTD9 CPD PAPOLA HNRNPLL CLDND2 RPUSD1 SNX10 CXCL2 PRXL2C ANKRD22 FUT4 HJURP ZNF839 NDUFS3 GSDME ZNF638 L3MBTL1 EOLA2 SOSTDC1 NELFE ALAD SLC34A3 SELPLG LYPD5 IGLON5 EDC3 NUP98 RERGL KY AGR3 HMGCR EYA1 NUDT8 CEP72 NCF2 TCIM TOR2A PHF3 HSPH1 ZRSR2 SYT17 PHOX2A HAUS6 FAM114A1 ZNF875 EIF4EBP2 DKK1 ACLY CHD8 TTC7A OCIAD1 FGF22 MOSPD3 DNAJC1 DNAJC25 ALKBH5 DPH2 ALG3 RSRC2 SLC29A1 HOXB6 DDX27 ICE1 VSIG1 GJB4 PNMA5 PAPPA ZSCAN16 EXOC5 FNBP1L CARF BRIP1 FAF1 CAPRIN2 MAP3K21 MBNL2 SOS1 XPO4 PPP3CC GRID2IP PLXNB1 TNPO2 GRPR CCL5 TRHDE GNL3L NR4A1 HIVEP2 C4orf46 RSAD1 TEDDM1 GARIN2 SGMS1 RPS6KB1 ALDH1L2 HIPK1 KRT81 REEP3 ARSL SPATC1 BMAL2 NOA1 NSUN3 TMEM254 PDIA5 BHLHE22 PTGR3 MUC6 DDX60 TMC7 EIF4E3 SLC15A2 ATP2B1 EPS15L1 SLC4A11 ARSA MRPL36 SECTM1 PWWP3A ABHD4 MTG2 PPP2R2A PCP4L1 PIGX PVALEF PEG10 FASTKD3 EMILIN2 TFE3 CPEB4 SPRR3 LDLRAD4 TTLL2 TBX10 PBK SCN3B SIX1 CMTM8 RCE1 FBXO10 HLA-DPA1 PRKCA TRIP11 BAG2 DDX4 EHBP1 WDR75 AASDHPPT GPR39 UNC5C MDN1 PGC SPI1 COL10A1 PAM ABLIM3 NPHP4 SAXO5 CACNG4 LYAR TAF12 GCH1 XDH MLST8 DNAJC11 DFFA SYCE1L PJVK ACAD11 PCBP4 IL12B STEEP1 MRPS18A CRK SBDS BTBD3 GLRA3 OSBPL3 NRTN DSP LONRF2 ZCCHC17 WIPF3 NBEA NAT2 UBA6 PRPSAP1 VOPP1 CCND3 NDUFS5 TFR2 ADSS2 TIA1 CCDC174 SAMD4B CHMP1B KCNV2 CT83 CYP4F11 PPP2R5E COX5A GCKR SNX20 GGT7 COPS7B MED29 TSSC4 SLC2A9 ZNF429 JPT2 CNDP2 ZNF816 CDK2AP1 CACNA1G PANX2 KCNN4 LCN2 ADIPOR1 PCOLCE SLC46A2 TLX1 APOL2 USP10 PRMT2 GDF15 GRM2 GNAQ EPS15 ARPC5 KCNK12 DGKE LY6G6C SCYL2 ZBTB34 HDIP1 RSL24D1 PLA2G2F ATP11A NOP2 CAMTA1 SLC28A3 PTEN TNFSF13 SPATA25 ZNF791 ADAMTS1 VAV1 CDH1 ZNF546 GRB7 SLC16A14 STARD5 TNFRSF10B IDUA CMTR1 ELL2 CHD6 DMAP1 GMIP EYA4 UQCC1 FBXO25 NAT16 RASGEF1A KLRK1 SAR1A IRX5 EPCIP BAHD1 TMA16 NPC1L1 PDE6A GOLGA7B NUDT18 RHPN1 COA4 COMMD4 GPC4 ADGRG5 DPY19L1 NECAB1 AADACL2 PINX1

Column: 12967_2025_6787_MOESM3_ESM.xlsx-DEGs_PDX3-GeneSymbol
Genes (460): NUDT8 RAPGEF1 KCNV2 IRX5 TBC1D13 ANO1 TNFRSF10B NR2E3 ORM2 RPE65 CAPN11 CWC15 TSPAN16 GBP2 SDR42E1 TNPO2 FAF1 MORC4 ELAPOR1 RBM41 CAPRIN2 PTP4A1 KANTR ASIP AADACL2 ZBTB24 ZNF273 APOL2 LDLRAD4 ZNF791 PRKCA PTGER2 TCIM TMEM208 RNF227 NEK6 BCAS3 GALNT12 DBH ARSA INTS7 SLC10A4 FBXO25 IL12B SH3RF1 VOPP1 SRCIN1 XPNPEP3 MOSPD3 EPS15L1 PANX2 OTX1 ARMC8 COX5A NECAB1 CLIC5 MSANTD3 CDCA7L ITGBL1 PWWP3A FSAF1 MRPL36 FAM78B SELENOS ARFGEF3 MYL9 MEN1 ICA1 ZNF638 BTBD10 S100A9 PRDM5 NELFE AARS2 IGLON5 NDUFS5 OBSL1 KCNS2 ASPNAT NFKBIB PRXL2C ZNF429 MLST8 ZNF805 COXFA4L2 KATNIP TCEANC BCL6 SYT17 ANK1 TTC14 DHX33 HAUS5 NR1D1 TSLIG3B KRT4 SCFD1 SYS1 ARL1 LCN12 PLCB4 XPO4 ABI3BP ZKSCAN1 RPL26L1 EXOSC4 DUSP1 VNN1 CHD1L IQSEC3 ABCC2 FADS2 LIX1 HSPH1 CERKL DZIP3 UTP25 KCNN4 MAGT1 PHOX2A MAP3K10 BAG3 AGAP3 PRR33 TRHDE DEPDC1 DHRS3 KDM6A NBEA VAV1 SLC38A9 MEGF6 TMEM92 FNDC10 CREB3L1 SMIM13 TBC1D9 TAB1 PHF3 HSD11B1 GPT2 TPRG1 CDH13 MDN1 SLC25A30 MFAP1 HMGCR HHAT IFRD1 ZBTB22 TMEM218 ARX AP4B1 DLST KIAA0232 PGC FNDC4 CSTF2 BRIP1 GARIN2 PIGQ KLHL42 PSORS1C1 MED29 TCAIM ESCO1 CFAP276 ALDH1L2 PTPRS ZAR1 ATF6 TCAF2 PRH2 EYS PHYHIPL KIDINS220 GCDH CIMIP2B SMDT1 AK5 GNB5 ARSL ZNF571 GTF3C4 SEMA3B DNAJC11 SMIM7 TSPAN9 GMDS ATP2B1 SUPT4H1 PURB TRIB2 GRHL3 CHMP1B JPT2 MTMR3 CAMK2N2 LGI4 IDUA NWD1 NPIPB12 SERPINB6 ZNF546 THSD7A SDHAF1 METTL23 TCHH CRK RPS6KA5 MAP2K3 COL4A6 TBC1D10C AKAP12 KRT5 HES5 CYP2A6 SMIM29 ZNF217 CLPP THAP12 LZTS2 SAMD9 TMDD1 SIX1 SPATA31E1 ADAM19 SELENOH GREM1 PGS1 DCAF16 ZEB2 SNRPA PHLDA2 FZD6 SERPINA1 LRRC23 GLYATL1B KRT13 TRIM38 SEMA7A RBP1 ANAPC2 SYNCRIP BHLHE22 ACOT4 ARHGEF1 RPS12 MKNK2 ESD SKP1 UBE3B WIPF3 MRPS18B RCN3 TRIM4 SLC34A3 NOD2 ADAD2 DNAJC3 TEDDM1 AKNAD1 GPR35 CYP27B1 RSL24D1 HIVEP2 B3GLCT MDGA1 LDLRAP1 EYA4 CALML3 TTC1 E2F4 PSORS1C2 VMA21 GMPS SAE1 CORIN SFRP2 TUBA1C SOCS7 MRPL21 PTGS2 OCIAD1 FOXJ1 FXYD1 SLC16A14 MAP3K5 SUSD2 SLC15A2 GRAP ZNF460 C3orf52 EDC3 VSIG1 TTLL2 PITX1 TMA16 RIC8B DDX60 ALAD KLRB1 C4BPB DGCR2 CHRNG EEA1 SPART WDR75 EID2 PCM1 NMNAT3 NPC1L1 CTSS GPAT4 OR2A14 CTAGE6 TPBG PAF1 DDX41 IRAG1 CYRIB ABRACL KIAA1143 ZSCAN16 SERPINA4 IRF2 SACK1G LONRF2 PJA1 GEMIN2 PKN1 ATXN7L3B RELN EPC1 FLG PLK3 C6orf141 TMEM204 RC3H2 USP24 OLFML1 MED28 RPA2 PIERCE1 CYTH1 ZNF783 VN1R1 RNF166 EDRF1 CD96 AQP12B SLC25A51 TGFBR3 ZNF195 ULK3 FUT8 CCR7 FSCN2 CFAP74 BCAT2 GPR39 MAPKAPK3 FBXL12 HOXB6 RSAD1 REX1BD OR10A2 UNC5C SNX27 AP2A2 ZKSCAN5 MUC6 ATP6V1C1 SLC4A11 STX12 DNLZ UNG SAMD4B ZNF574 GDF15 TFCP2L1 EDNRA TRIO ZBTB21 PCSK1 PPARGC1A CT83 OR10AD1 PIGU HNRNPA1 SNX6 RCE1 FYTTD1 GAL3ST4 GLRA3 TECPR1 NAA30 CCN4 ANLN ARPC5 TFE3 SNX10 DPY19L1 POMGNT2 SLC16A1 SNIP1 HRNR C6orf52 KRT81 TGFB3 SOX30 KIF18B NUPR1 PCDHA10 AKT2 LRIF1 IFIH1 ARHGAP24 PKP1 SMIM23 DYRK1A NAGPA RCL1 ZNF875 DR1 TAB3 SMS BARX2 C3AR1 TSLIG3A CNTN2 MAF KIF17 DAB2 TBXAS1 MIX23 EYA1 WNT6 ABLIM3 RAB3D SP110 SPRING1 EAF1 FGF18 SYNJ2 RALA UPF3B SLC25A3 SECTM1 COA4 SYT9 MCPH1 FGF22 SYCE1 TMEM147 SERPINA10 MTHFSD ESS2 DNAJC1 SNX19
